Gene lists read by software from the paper's tables and supplementary files (Rummagene). Names were converted to human gene symbols, whatever the organism studied; row order is not kept.

Genes (33): MPLKIP, MRPS30, KIFBP, LACTB, G3BP2, DHX32, FUBP3, INTS9, HSPA4L, GPS1, MRPS35, EFHD2, GTF3C5, LSM6, MRPS10, MRPS24, IPO4, LSM7, MRPL24, MRPL39, LRRC1, EXOSC4, MRPL37, DCAF7, FAF2, MRPL22, DRAP1, MRPL23, IFT80, MRPS2, GTF3C1, MRPL1, MAEA
Column: tcr-13-07-3742-supplementary.pdf-0-DCAF1

Paper: PMC11319968
